Paper: PMC10730562
Gene lists read by software from the paper's tables and supplementary files (Rummagene). Names were converted to human gene symbols, whatever the organism studied; row order is not kept.

Column: 41467_2023_44195_MOESM4_ESM.xlsx-Sheet1-Genes_up_in_No_Recur_relative_to_recurrence
Caption: The increase of intra-tumoral CD**1**  Supplementary Data 1
Genes (168): ABI1, ABL2, ACSL4, ADAMTS16, ADAMTS2, ADAMTS4, AGFG1, ARID5A, ARPC4-TTLL3, ATOX1, BCL2A1, BICD1, BMP1, BNC2, C5AR1, CAPRIN2, CBLB, CCN1, CCN2, CCN4, CD200, CD300E, CD68, CD70, CD72, CDH2, CDK7, CHI3L1, CHST11, CLMP, COL15A1, COL5A2, CORIN, CPZ, CREM, CRISPLD2, CSMD2, CTHRC1, CTSK, DNAJB14, DNAJC1, DUSP5, EGR3, FCAR, FCGR2A, FCGR3B, FGFR1OP2, FKBP10, FLI1, FNDC1, FNDC3B, FPR1, FPR2, FXN, FYB1, GABARAPL1, GBP5, GFPT2, GIT2, GK, GLA, GLDC, GLRX, GNB4, GPX8, GREM1, GZMA, GZMB, HAVCR2, HEATR9, HTRA4, IFFO1, IFRD1, IGF1, IL10, IL15RA, IL2RA, IPO8, IRF1, ITGAV, JMJD6, KYNU, LILRA3, LILRA5, LILRA6, LRRC15, M6PR, MEFV, MKRN2, MLXIP, MMP14, MS4A7, MT2A, MTOR, NABP1, NECAP1, NSMCE3, NUP98, OLFML2B, OPTN, P4HA3, PDE10A, PDE4B, PDGFRL, PGM3, PIM2, PLA2G7, PLAUR, PPIB, PRF1, PRRX1, RAB35, RARRES1, RARRES2, RASGRF2, RIC1, RNF25, ROR2, RUNX2, RUSC2, SAT1, SDS, SEC61A2, SERPINE2, SERPINF1, SGTB, SH3PXD2B, SIGLEC14, SIGLEC5, SIRPB1, SLAMF7, SLC2A5, SLC31A2, SLC38A12, SLC43A2, SNAI1, SOD2, SPECC1, SRA1, SSTR2, ST6GALNAC5, STEAP2, STK10, STX7, TBC1D1, TCF12, THBS1, THY1, TMEM176A, TMEM176B, TNFAIP3, TNFAIP6, TRIM69, TRPS1, UAP1, UBA6, UBE2E2, UHRF2, VCAN, WDFY1, WDR37, WIPF1, WIPI1, WNT2, WT1, ZBTB2, ZNF154, ZNF79

Column: 41467_2023_44195_MOESM4_ESM.xlsx-Sheet1-Genes_down_in_No_Recur_relative_to_recurrence
Caption: The increase of intra-tumoral CD**1**  Supplementary Data 1
Genes (129): ACE2, ADPRHL1, AK7, ALG8, AMOT, AQP3, ATP1A1, BCKDK, BCO1, BNIPL, BRDT, CAPN12, CASTOR1, CASZ1, CD164L2, CDC50B, CDIPT, CECR2, CES3, CLYBL, DCST2, DCXR, DEGS2, DEPTOR, DGAT1, DGCR2, DLX3, DLX4, DNAJB13, EDA, EFNB2, EIF2D, ELFN2, ENDOD1, EPHX3, EPN2, FNDC10, GAREM1, GDE1, GGT6, GJB1, GRIN2A, GRTP1, HHAT, HHLA2, HSD17B8, HSF4, ICAM5, IGSF3, INAVA, KBTBD7, KCNC4, KIF13A, KISS1R, LDAF1, LIPT2, LMTK3, LRRC41, LRRC75B, MAB21L4, MNX1, NSMCE1, NTF4, NYNRIN, ONECUT1, OTUD7B, PAAF1, PALM3, PCP4L1, PEX6, PGLYRP4, PMVK, POGK, PPFIA3, PPM1J, PPME1, PPP1R13B, PPP1R1B, PRAG1, PTK2, PTK6, PXMP4, RAB40C, RAP1GAP, REEP6, RHBDL1, RHPN1, RSPH3, RTN2, SAV1, SAYSD1, SCNN1B, SCUBE3, SEMA4F, SGF29, SH2B1, SLC16A11, SLC22A23, SLC25A4, SLC30A3, SLC39A4, SLC41A1, SLC52A1, SLC9A5, SMIM7, SULT1A2, SYT12, TBX15, TBX6, TBXT, TGFBR3L, THEM6, TM4SF4, TNNI3, TSTD1, TTC12, TTC22, WBP2NL, WNT11, ZBTB22, ZC2HC1C, ZFP41, ZFTRAF1, ZFYVE21, ZNF497, ZNF629, ZNF768, ZNRF3, ZSCAN31
